Paper: PMC13553667
Gene lists read by software from the paper's tables and supplementary files (Rummagene). Names were converted to human gene symbols, whatever the organism studied; row order is not kept.

Column: v1.xml-Table_3-Syndrome; v2.xml-Table_3-Syndrome
Genes (7): AXIN2 PTEN MBD4 NTHL1 MLH3 MSH3 MUTYH
